Paper: PMC12678985
Gene lists read by software from the paper's tables and supplementary files (Rummagene). Names were converted to human gene symbols, whatever the organism studied; row order is not kept.

Column: CCHTS-28-14-2546_SD1.pdf-3-Unnamed_0
Genes (26): SORD IL5RA SMPD3 PITPNM2 CLC PTGDR2 ZNF672 UHMK1 RAPGEF1 VPREB3 AKAP19 CXCL2 CMTM5 DNAJC8 ALOX15 CABP5 IL1A NBPF9 ID1 UPK3BL2 PRSS33 RPL17-C18orf32 SIGLEC8 TREML1 TRMT10C DUSP2

Column: CCHTS-28-14-2546_SD1.pdf-3-Unnamed_3
Genes (25): AKAP19 PITPNM2 PTGDR2 CXCL2 NBPF9 UPK3BL2 TRMT10C SIGLEC8 VPREB3 IL5RA SORD RAPGEF1 TREML1 ZNF672 SMPD3 CLC DNAJC8 CMTM5 PRSS33 UHMK1 CABP5 DUSP2 ALOX15 RPL17-C18orf32 IL1A

Column: CCHTS-28-14-2546_SD1.pdf-4-ENSG00000143786; CCHTS-28-14-2546_SD1.pdf-4-CNIH3
Genes (26): MYZAP SPNS3 CDKN1A PPBP SPCS2 KCNA3 TUBB1 F13A1 GNG11 PRR7 CD79A ITGA2B GABRR2 IRF8 PLEKHG2 GRAP2 PF4V1 BOLA2 CLU KLF10 ADRA2B PEAR1 PLAU FCF1 SLC29A1 NRGN

Column: CCHTS-28-14-2546_SD1.pdf-5-Unnamed_0
Genes (30): PLEKHG2 PRSS33 SMPD3 CDKN1A KLF10 DNAJC8 ALOX15 TUBB1 PPBP CLU PRR7 NRGN GNG11 RAPGEF1 TREML1 DUSP2 IL5RA ITGA2B UHMK1 GABRR2 F13A1 PITPNM2 PLAU ID1 ZNF672 AKAP19 CXCL2 CNIH3 SPCS2 CLC

Column: CCHTS-28-14-2546_SD1.pdf-5-Unnamed_3
Genes (29): ITGA2B RAPGEF1 CLC SMPD3 GNG11 KLF10 CNIH3 PPBP UHMK1 ALOX15 IL5RA PITPNM2 DNAJC8 NRGN SPCS2 CDKN1A TREML1 CXCL2 CLU PLEKHG2 DUSP2 F13A1 AKAP19 PRSS33 ZNF672 PLAU TUBB1 GABRR2 PRR7

Column: CCHTS-28-14-2546_SD1.pdf-6-ENSG00000105369
Genes (22): PF4V1 BOLA2 MYZAP CMTM5 SPNS3 ADRA2B PEAR1 GRAP2 TRMT10C RPL17-C18orf32 CABP5 FCF1 NBPF9 UPK3BL2 KCNA3 IL1A PTGDR2 VPREB3 SLC29A1 SIGLEC8 SORD IRF8

Column: CCHTS-28-14-2546_SD1.pdf-6-CD79A
Genes (21): NBPF9 SLC29A1 IRF8 IL1A CMTM5 FCF1 SIGLEC8 MYZAP TRMT10C PEAR1 PTGDR2 GRAP2 KCNA3 ADRA2B CABP5 BOLA2 VPREB3 PF4V1 SPNS3 UPK3BL2 SORD
